Paper: PMC8714384
Gene lists read by software from the paper's tables and supplementary files (Rummagene). Names were converted to human gene symbols, whatever the organism studied; row order is not kept.

Column: BMRI2021-3548706.nxml--Drug
Caption: and animal experiments. This paper introduces the application of several antioxidants in hearing loss (**Table 1**)  Studies on the protective effect of antioxidants on various SNHLMTAMFLCMPPIREC
Genes (5): GPI, MCAT, PIR, PPP1CB, QPCT
